Paper: PMC12511186
Source: Rummagene, which extracts columns of genes from supplementary tables. Genes are given as human symbols even where the study used another organism, and not in the table's order.

Column: 12035_2025_Article_4997.nxml-Table_2-Gene
Genes (6): SNCA TREM2 LRP1 APOE MAPT APP
